Paper: PMC9934342
Gene lists read by software from the paper's tables and supplementary files (Rummagene). Names were converted to human gene symbols, whatever the organism studied; row order is not kept.

Column: pone.0277176.s011.xlsx-Cluster_2_ELCI_ECI_DEGs_csv-ID; pone.0277176.s011.xlsx-Cluster_2_ELCI_ECI_DEGs_csv-mRNA
Caption: several of which were significantly implicated in cell movement, cell adhesion, and binding (see **S9 Data**)  Differentially expressed genes between H-CIL and LH-CIL patients.(XLSX)  Click here for additional data file
Genes (419): ACTRT3, ADCYAP1, ADM5, AGAP2, AGBL4, AGMAT, AGPAT5, AKR7A3, ANKAR, ANXA5, ANXA6, AOC2, APH1A, APLP2, APOBEC3D, APOBEC3F, APOOL, APP, AQP1, ARL6IP1, ASAP1, ASGR2, ATAD5, ATP13A5, ATP1A1, ATP2A1, ATP2A3, ATP2C2, ATP6V1G1, AXIN2, B3GNT8, B4GALNT3, BAG6, BAIAP2L1, BANK1, BBS5, BCL2L15, BFSP1, BGN, BTG2, BZW1, C11orf58, C19orf53, C19orf73, C1QA, C1QB, C1QBP, C1QTNF2, C1orf56, C3orf62, CACNG1, CACNG6, CALB1, CALM1, CAMK2D, CAND1, CAPN12, CAPN2, CARD14, CASQ2, CCL14, CCNO, CCPG1, CCR6, CCT2, CCT8, CD151, CD163, CD24, CD244, CD27, CD3D, CD3E, CD52, CD53, CD63, CD69, CD72, CD9, CD96, CDC42EP5, CDKL1, CDKL2, CEACAM1, CFL1, CHI3L1, CHI3L2, CIMIP5, CKB, CLASP1, CLASP2, CLDN4, CLDN5, CLDN7, CLDND1, CLSPN, CLTCL1, CLU, CLUL1, CNN1, CNN3, CNTNAP1, CNTNAP5, COL15A1, COL1A1, COL27A1, COL2A1, COL4A1, COL4A2, COMMD7, COMTD1, COX8A, CPAMD8, CRYAB, CSMD3, CSRP2, CST3, CST7, CTNNA1, CTRL, CTSL, CTSS, CTSW, CXCR4, CXCR6, CXXC4, DAZAP2, DCAF5, DCLK3, DYNLRB2, DYNLT1, EEF1A1, EEFSEC, EGF, EGFL6, EMC10, EPS15, ESYT3, ETS2, EZR, F2RL3, F3, FAM131B, FAM219A, FCER1G, FCGR3A, FHL1, FNDC1, GAGE12D, GAN, GAPDH, GATC, GATM, GDE1, GDF1, GDF9, GET4, GFAP, GIPC3, GJA1, GLUL, GNA12, GNAI2, GNAS, GNB1L, GOLM1, GOT2, GPC1, GPIHBP1, GPR107, GRB2, GRSF1, GYS1, GZMA, GZMB, H3-3A, H3-3B, HACD3, HASPIN, HBB, HES6, HESX1, HS6ST1, HSBP1, HSD17B13, HSD17B4, HSP90AA1, HSPA8, HTR2A, HTRA1, IGFBPL1, IGHMBP2, IL20RB, ILF3, INTS3, IQUB, IRS2, ISM1, ITGA7, ITGB7, ITM2B, ITM2C, KCNJ10, KCNJ3, KIDINS220, KIF19, KLHDC7B, KLHL14, KPNA3, KPNA6, KPNB1, KRT80, KTN1, LAMP3, LAMTOR4, LAPTM4B, LARP1, LDHA, LDHB, LDLRAD4, LEAP2, LIMA1, LITAF, LLGL1, LPIN3, LRGUK, LRP1, LRRC7, LTAP1, LTC4S, LTF, M1AP, M6PR, MAB21L2, MACF1, MAP3K19, MCF2, MCTS2, MIMS2, MLC1, MLPH, MMP14, MORN1, MRGPRF, MSN, MTDH, MYDGF, MYH9, MYL12A, MYL3, MYL6, MYLK2, MYO10, MYO15A, NFE2, NHLRC4, NHP2, NKX6-1, NPAS4, NPC2, NPTN, NRCAM, NTN5, NTSR1, NUDC, OAZ1, OLFML1, OLIG1, P4HB, PABPC1, PAK2, PAPPA, PAQR8, PDE4B, PDIA2, PEBP4, PGAP6, PHC2, PHF7, PHOSPHO1, PIWIL2, PKIB, PKP1, PKP2, PKP4, PLEC, PLIN1, PLN, PLXND1, PNPLA2, PPIAL4G, PRAME, PRCP, PRDM5, PRDX4, PREX1, PROSER2, PSORS1C1, PTCRA, PTGES3, PTK6, PTPRT, PTPRZ1, RACK1, RASSF3, RBP4, RDM1, RHEBL1, RHOC, RNF152, RPL13, RPL19, RPL32, RPL36, RPLP0, RPS10, RPS2, RPSA, RSPH10B2, RTN4, RTP4, S100A12, S100A13, SCCPDH, SCHIP1, SCUBE3, SERF2, SERHL2, SERP2, SERPINE2, SHISA5, SLC1A7, SLC2A3, SLC35F1, SLC3A1, SLC6A16, SLC6A8, SMG7, SMN1, SMS, SOCS7, SOD2, SPART, SPAST, SPATA25, SPATA6L, SPOCD1, SPP1, SPRED3, SRL, SRP14, SSR2, ST13, ST6GALNAC1, STARD5, STAT1, STAT4, SUB1, SULF2, SYCE1L, SYMPK, SYT14, SZRD1, TADA3, TAS1R1, TBC1D14, TEX15, TGOLN2, THPO, TLN1, TMBIM4, TMEM248, TMEM26, TMIGD2, TMOD2, TMSB10, TNFRSF12A, TNFRSF18, TNFRSF21, TNFSF9, TNNI3K, TNNT1, TP53INP2, TPK1, TPPP3, TPSAB1, TRIM47, TRIM7, TRPV4, TSPAN1, TSPAN13, TSPAN32, TSPAN7, TSR1, TTLL6, TTN, TTYH1, TUBB, TUBB1, TUBB2A, UBC, UBE4A, ULBP3, VAX2, VDAC1, WBP2, WDR1, WIZ, WLS, WNK1, XK, XPNPEP2, XRCC5, YWHAE, YWHAQ, YWHAZ, ZFAND4, ZNF358, ZNF660

Column: pone.0277176.s013.xlsx-Avg_divided_by_RMS-Gene; pone.0277176.s013.xlsx-Log_Transformed-Gene; pone.0277176.s012.xls-Sheet0-ID
Caption: gene expression difference between LH-CIL and H-CIL groups greater than 0.2. S7 Fig and **S11 Data**  Cell movement genes RNA-seq values (average and transformed).(XLSX)  Click here for additional data file
Genes (86): AGAP2, APP, ASAP1, BTG2, C1QBP, CAPN2, CCL14, CCR6, CD151, CD24, CD244, CD63, CD72, CD9, CEACAM1, CHI3L1, CLASP1, CLASP2, CLDN4, CLDN7, CLU, COL1A1, COL4A1, COL4A2, CRYAB, CST3, CTSL, CXCR4, EGF, EGFL6, EZR, F2RL3, F3, FCER1G, FCGR3A, FHL1, GFAP, GJA1, GNA12, GNAI2, GNAS, GPC1, GRB2, GZMB, HES6, HSP90AA1, HTR2A, HTRA1, ILF3, KIDINS220, LDLRAD4, LIMA1, LRP1, MACF1, MMP14, MSN, MTDH, MYH9, MYO10, PAK2, PLXND1, PREX1, PTK6, PTPRT, PTPRZ1, RACK1, RHOC, RTN4, S100A12, SOD2, SPP1, ST13, STAT1, TLN1, TMBIM4, TMIGD2, TMSB10, TNFRSF12A, TNFRSF18, TNFRSF21, TNFSF9, TP53INP2, VDAC1, WBP2, WNK1, YWHAZ

Column: pone.0277176.s014.xls-Sheet0-Symbol
Caption: in Actin cytoskeleton and RhoA signaling as key molecular alterations (Fig 4(B) and 4(C)). **S12**  Implicated actin pathway genes.(XLS)  Click here for additional data file
Genes (15): CFL1, EGF, EZR, GNA12, GRB2, IRS2, MSN, MYH9, MYL12A, MYL3, MYL6, MYLK2, PAK2, TLN1, TTN

Column: pone.0277176.s014.xls-Sheet0-Gene_Symbol_-_human_HUGO_HGNC_Entrez_Gene_Gene_Symbol_-_mouse_Entrez_Gene; pone.0277176.s015.xlsx-Avg_divided_by_RMS-Gene; pone.0277176.s015.xlsx-Log_Transformed-Gene
Caption: in Actin cytoskeleton and RhoA signaling as key molecular alterations (Fig 4(B) and 4(C)). **S12**  Implicated actin pathway genes.(XLS)  Click here for additional data file
Genes (16): CFL1, EGF, EZR, GNA12, GRB2, IRS2, MSN, MYH9, MYL12A, MYL3, MYL6, MYLK2, PAK2, TLN1, TMSB10, TTN

Column: pone.0277176.s012.xls-Sheet0-Genes_in_dataset
Caption: 18 that show these genes increase cell migration and invasion (see S2–S4 Figs and **S10 Data**)  Implicated cell movement genes.(XLS)  Click here for additional data file
Genes (84): AGAP2, APP, ASAP1, BTG2, C1QBP, CAPN2, CCL14, CCR6, CD151, CD24, CD244, CD63, CD72, CD9, CEACAM1, CHI3L1, CLASP1, CLASP2, CLDN4, CLDN7, CLU, COL1A1, COL4A1, COL4A2, CRYAB, CST3, CTSL, CXCR4, EGF, EGFL6, EZR, F2RL3, F3, FCER1G, FHL1, GFAP, GJA1, GNA12, GNAI2, GNAS, GPC1, GRB2, GZMB, HES6, HSP90AA1, HTR2A, HTRA1, ILF3, KIDINS220, LDLRAD4, LIMA1, LRP1, MACF1, MMP14, MSN, MTDH, MYH9, MYO10, PAK2, PLXND1, PREX1, PTK6, PTPRT, PTPRZ1, RACK1, RHOC, RTN4, S100A12, SOD2, SPP1, ST13, STAT1, TLN1, TMBIM4, TMIGD2, TNFRSF12A, TNFRSF18, TNFRSF21, TNFSF9, TP53INP2, VDAC1, WBP2, WNK1, YWHAZ

Column: pone.0277176.s017.xlsx-Avg_divided_by_RMS-Gene; pone.0277176.s017.xlsx-Log_Transformed-Gene
Caption: in Actin cytoskeleton and RhoA signaling as key molecular alterations (Fig 4(B) and 4(C)). S12–**S15 Data**  RhoA pathway RNA-seq values (average and transformed).(XLSX)  Click here for additional data file
Genes (19): CDC42EP5, CFL1, EZR, GFAP, GNA12, GNAI2, GNAS, GNB1L, GRB2, IRS2, KTN1, MSN, MYL12A, MYL3, MYL6, MYLK2, PAK2, RHOC, TTN

Column: pone.0277176.s016.xls-Sheet0-Symbol; pone.0277176.s016.xls-Sheet0-Gene_Symbol_-_human_HUGO_HGNC_Entrez_Gene_Gene_Symbol_-_mouse_Entrez_Gene
Caption: Implicated RhoA pathway genes.(XLS)  Click here for additional data file
Genes (11): CDC42EP5, CFL1, EZR, GNA12, KTN1, MSN, MYL12A, MYL3, MYL6, MYLK2, TTN
